Source: Rummagene, which extracts columns of genes from supplementary tables. Genes are given as human symbols even where the study used another organism, and not in the table's order.

Genes (10): ACO2, ACTB, CPT2, CS, CYCS, IDH2, OGDH, SDHA, SLC2A1, SLC2A4
Column: mmr-19-04-2509.nxml--Gene
Caption: was performed in three to six replicates. Primers used for RT-qPCR are presented in **Table I**  Polymerase chain reaction primer sequences (human)ACTBGLUT1GLUT4CPT1CPT2OGDHCSIDH2IDH3aACO2SDHACYCSCox4

Paper: PMC6423594
